Paper: PMC13633505
Source: Rummagene, which extracts columns of genes from supplementary tables. Genes are given as human symbols even where the study used another organism, and not in the table's order.

Column: v1.xml-TABLE_1-Gene
Genes (147): AAR2, AK3, ARFGAP3, ARFIP1, ARHGAP21, ARHGEF2, BBX, BCKDHA, BTAF1, CAB39, CCDC12, CCT5, CDKN1B, CERS2, CHAMP1, CIP2A, CNDP2, CNN2, CNN3, COTL1, CPSF7, CS, CSNK2B, CSTF2, CUL3, DDAH1, DHX57, DIAPH3, DRG2, DUT, DYNLL1, ECH1, ECHS1, EFHD2, EIF1AX, EIF2D, EMG1, ENSA, EP300, FAM50A, FHL3, FXR2, GIT2, GNAI2, GNAI3, GNS, GOLM2, GPS1, GRWD1, GTF2F2, GTF2H1, HSP90AB1, HSPA13, IGBP1, ISY1, LSM12, LTA4H, LUC7L3, MANF, MAP7D1, MEMO1, MEPCE, METTL1, MPZL1, MRPL40, MRPS23, MTPN, MX1, MYEF2, MYH14, NAP1L4, NBN, NCOR1, NEDD4, NEDD8, NIBAN2, NIF3L1, NOL6, NT5E, NUCKS1, NUMA1, NUP93, OGFR, OSBPL3, PAPOLA, PDS5B, PHGDH, PKN2, PLCB3, PNPO, POLR1F, POM121C, PPME1, PPP1R8, PPP4R2, PPP6R3, PPT1, PRORP, PSMA7, PSMD12, PTCD3, PTMA, PUM3, QKI, RAB18, RAB32, RAB3GAP1, RAD23B, REEP5, RGS10, RHBDF2, RIGI, RPAP3, RPL18A, RPL27A, RPL35A, RRM1, RSU1, SDHA, SEH1L, SH3GL1, SHTN1, SKIC8, SNRPB2, SOAT1, STRBP, STUB1, TBCE, TCERG1, TERF2IP, TGM2, TIAL1, TMCO1, TMED4, TOMM34, TONSL, TRIM56, UBA2, UBE2O, UHRF1, UQCC2, UTP25, VASP, VPS16, WDR6, YAP1, ZNF207
